Paper: PMC12446769
Gene lists read by software from the paper's tables and supplementary files (Rummagene). Names were converted to human gene symbols, whatever the organism studied; row order is not kept.

Column: mmc4.pdf-0-Genetic_Subtype
Genes (5): EYS PDE6A CNGB1 CERKL PRPF31

Column: mmc4.pdf-1-Unnamed_0
Genes (5): SCAPER RPGR RP1 RHO USH2A
